Source: Rummagene, which extracts columns of genes from supplementary tables. Genes are given as human symbols even where the study used another organism, and not in the table's order.

Genes (1935): MMP2 GRIK3 BTN3A1 TBC1D8B HSPA1L ATP6AP1 ARHGEF28 CSNK1E DONSON MVB12A SNX21 ZWILCH BCL2L13 GPBP1L1 UBAP2 WNK1 LARP4B CTSB SCFD1 BABAM2 CALM2 NR1H3 HDLBP PRDX1 SPATS2L HSP90AA1 LTBP4 ZW10 LY6G5B WTAP IP6K2 CDK5RAP3 PSMA4 STMN1 APP ZNF207 RAB12 METTL23 SUMO1 SSU72 MFF ITGA7 AMZ2 BRD2 CDV3 NFKBIA WDR33 TCEAL9 SGK1 TFRC ZDHHC11 ZNF714 ATP6AP2 MRPL32 WDR45 TCTN1 MYL12A DDX39B CCNL1 SCAMP1 SHMT1 RACGAP1 GANAB PFKL COPS3 HLA-DPA1 SLC6A6 CHD7 PPM1M HAUS4 IDS IMPDH2 EMC4 ASXL1 TTC3 CRK SGPL1 TIMM23B KCND1 DDAH1 SEMA6B HLA-F E2F6 RAB5IF ZNF263 LAMB1 HS1BP3 ANAPC5 UBA3 RPS26 CSRP1 RPAIN SETD5 FKBP1A PPARD TUBB2A CCT7 SYNCRIP DBI PID1 RPLP0 NCBP3 MACROH2A1 CALCOCO2 XPO1 SRSF4 COPA ATP2C1 MUC1 BOC CEACAM19 MARCHF8 PTGR2 TMEM41B CHEK2 NHERF1 ZP3 PAK1 VDAC3 KIF23 THADA CORIN SLAMF1 SDCCAG8 ERICH1 ZFP36L1 THBS1 FLOT2 STRN3 MDH2 CPOX EDC4 LASP1 PCF11 PPIP5K1 MTX1 ANXA5 TMEM126B TXNRD1 ATF6B PSMD9 GGT5 CHD1 RPL12 UBE2E1 CFH STAT6 DDX24 RTN3 PARD3 SELENOF BLOC1S6 TRIM5 KIF2A DPP8 ACTR1A GDI2 CLEC7A BCKDK FBXW7 RPL10A NECAP2 UQCRC1 FMO2 MARCHF6 TENT2 ZNF483 ATG16L2 CTNNB1 NAE1 SARDH JMJD1C TUBA1A MDM2 DHRS7 TANC1 GUK1 HECTD4 CHP1 SH3YL1 PPIE MRPL3 CTNNA1 HAX1 RBM39 PTGR1 RABGAP1L PLA2R1 DOCK5 ARHGAP5 TMEM230 RAF1 SLC25A19 LPP HAPLN3 SIN3B MKKS DCAF7 MCRS1 CASP4 PFN1 SMAD4 LRRC37A DIAPH1 REPS1 RPL17-C18orf32 CCT5 KAT6A KIAA1755 RPS3 ZCCHC14 SCAF4 LMNB1 MYL6 PLTP ARL6IP4 NSMCE1 FHIP1A KIAA1671 ZNF266 NPEPPS HNRNPH3 SLC37A4 TSC22D1 NDUFV3 LARP7 DBNL UAP1 SRRM1 PPIG WSB1 DKC1 MUC4 DGKA REPIN1 TSR1 AFTPH PKP4 FKBP8 RCAN3 RBM25 JAK1 HNRNPA2B1 SEPTIN9 IRAK1 DUSP7 TOMM7 FNBP1 NELFE NDUFB5 RBFOX2 RBM14 SPG21 ARID2 ZC3H14 DAP MFGE8 N4BP2L2 YIF1A VWF XRRA1 LUC7L ZNF580 BCKDHB URM1 ACSL3 DMAC2L PPP1R2 STK40 ANKRD11 SMDT1 ZPR1 NF1 DNHD1 NADSYN1 C1orf174 ELF2 ANKRD18A TMED10 MATN1 HLCS TNS1 BAZ1A GGA2 KDELR1 TFE3 BUB3 SF1 FMR1 MACROD1 TMEM208 ADAMTS4 KIAA1328 PALLD NUMA1 AGTPBP1 ABCC3 GPRC5C COG2 ANXA6 DCAF13 NIT2 DICER1 MPDU1 CLK4 ISOC1 STAT3 CCDC167 NSMCE2 TJAP1 CENPT BCOR STRAP MAT2A PDCD4 ASS1 AKAP9 PTK2B NAP1L1 DYNC1LI2 TRAPPC6B GPHRA EFNA1 ATP6V0E1 UQCRC2 XBP1 PNN GCOM1 GRN HERPUD1 DDX17 ZSWIM8 ATF3 GMPR2 USP34 CD63 ARIH2 CCNL2 DYNLL1 DROSHA KRT7 CHMP5 TTC8 SEC11A TNRC6A LCOR RAD50 PTPN2 BCR ASRGL1 TPM1 HES2 TYK2 FRMD6 MRM2 NDUFB4 PLEKHF1 RASEF PPP2R2A CCDC125 BRPF3 EIF4G1 TOP1 GATB HDAC2 PSME2 TMLHE UBE2D3 CCT4 ITPK1 CRELD2 APEX1 PDCD10 SRSF3 ZNF407 PSMB6 TCF4 TMEM168 SYTL2 RALY TLR4 SPARC PPP2R1A CHMP3 SLC11A2 BBLN AGO2 NRN1L SEC16A AKT2 CAMK1 OPTN C4B CPSF7 BLTP1 AGAP3 FKBP5 CCPG1 ENAH TBCB RAB2A EEF1B2 PTGES2 BTN3A2 CYP21A2 STRADA TRIM14 PSMA3 SBF1 VMP1 ALKBH2 FAM221A CASC3 MRPL47 ANAPC4 PIGT GOLM1 BKGD LSM14B OPN3 UAP1L1 IRF2BP2 AKT1 SH3BP5L CLDN7 FBXL17 HLA-B HNRNPUL1 NDUFAF7 FAU SMAD5 LCMT1 ANAPC2 RUSF1 PHYKPL RUSC2 ELF1 ACP6 ZFAND6 RPF2 MED24 GSTK1 NOB1 YBX3 PRP4K TMEM205 SEC31A TNFSF10 IDH2 MKNK1 RGL3 SEPTIN2 RPL37 DCTN6 CYC1 ORMDL1 SDC2 TMEM45A LTBP3 GPATCH2 CDC27 PDHB NAIP HPS4 DHX9 PSMA5 DBF4B OSBPL1A ZCCHC8 ELK1 CANX CAP1 COL18A1 PIK3R1 PAPOLA DDX55 ZFP62 IRX1 TULP3 HLA-DRA PPIL4 SUB1 ACTG1 BTAF1 MRPL1 MRPL33 MRPS25 SUPT7L IFT43 IL4R SF3B1 KAT8 GPI ST6GALNAC6 DCAF11 KLF6 SHOC2 BRWD1 EPS8L2 ATF7IP IARS1 PCBP2 GOLT1B COQ8B DUS1L RNF10 NRG1 WARS1 RPS17 DMAC2 NPLOC4 BIRC3 CIRBP KDM1A ST8SIA4 RAB31 GPS2 PSME4 C2CD2L SART3 MAGED2 BRCA2 DNAJA4 SNU13 PPHLN1 DUSP4 TMPRSS3 FAM107B SYNE2 LMBRD1 HERPUD2 MYO6 RGPD6 SPTLC3 CFAP410 MAPK9 CFAP20 RBM23 MARK1 SDHD ZNF608 MAT2B ALCAM RPL4 MORC4 CNOT3 NCOR1 ADAM33 LRRC51 RRAGC APOBEC3F TMEM179B SUPT16H EIF1 PPT1 TMEM106C PRRC2C EBF2 DPH2 SPHK2 TPM4 UBE3D RPL30 RHOQ BARD1 KDM2B LMBR1L VPS54 SRSF2 METTL3 LARP1 CCDC9B STXBP2 GATAD2A CIZ1 COPS4 RSRP1 CTDSP2 VAMP7 NDRG1 RPL31 STUB1 GPS1 TMEM54 PSMB7 HK1 DSP PFN2 ACTN1 FNBP4 SPDYA KIAA0040 LYPLA1 DDX5 MCL1 BABAM1 COL6A3 EIF4A2 CPSF1 QARS1 CDK13 ATP6V1E1 PFDN1 CPNE1 MLPH DHDH DPH3 EXOC1 PABPC1L PLAGL1 EIF3C CLN6 RBM6 SH3BP5 TSC22D4 RBBP7 ATP11B PSMA6 ZFP28 AHNAK RPS27A NMRK2 NEU1 SMC4 TCP11L2 CD44 YWHAH NAA50 TRMT112 PICALM SMARCD1 ARFGEF1 ST7L LTAP1 CS RMP64 UBA5 NDUFS4 SLCO2A1 TRAPPC6A UBE2I TNFRSF14 SERPINA3 JMJD8 EIF3B ALG3 EGFLAM EPRS1 REEP5 SPIDR SIPA1L2 EIF4E PLA2G15 GTF2B ANAPC15 MAGED4B SND1 P4HA1 CARS2 DCXR NRBP2 ZNG1A TRA2A PSME3IP1 PTPMT1 HMG20B CREM RPS15A SLBP NOSTRIN BRMS1 ZNF83 PSKH1 RBM4 TMEM120A RNPS1 ZGPAT ZBTB48 YWHAE RAB1A KANSL3 FLII NPTN NDUFS2 BLTP2 TOMM6 VEZT CD6 BCLAF1 MFSD1 ARFIP2 PALM2AKAP2 DDX20 DHPS SOX13 PGD CCDC90B ADCY3 LAMC2 FARSB MAP3K11 USF1 CALCOCO1 WASHC2C ZXDC BBS2 SLC35B1 FTH1 CHD2 ATP6V1G2 BRD4 DNAJB6 PPP1R11 RPL10 DUSP16 SLC12A4 NCOA1 FBXO6 ZFAND5 PDLIM5 MKLN1 CALM1 PTER HLA-DPB1 AP2A2 PTBP1 ADAMTSL1 MARS1 PSMA2 ATP6V0A2 ARRB2 NDUFS3 CCZ1B SERP1 SORBS2 TRIM27 EBNA1BP2 WDR82 NELFCD TMEM218 PCNP ZFYVE16 KCNMA1 CCT8 ZKSCAN2 ACTG2 ERBIN BIRC2 CCNB1IP1 CD74 OXSM YY1AP1 RPL24 DAZAP2 FANCA PFDN5 ENOSF1 TYMP H2AZ2 DRG1 RALGAPA1 HNRNPL MGRN1 RHBDD2 S100A13 SMTN LITAF PGAP2 MRTFB GCNT2 ZNF217 MCM3AP DNAJC13 FBXO7 BHLHE40 LRRC37A2 HEBP1 C2orf68 THYN1 ENSA EIF3CL NIPSNAP2 SARS1 DLG5 EIF4E2 STEAP2 PDCD6 ZNF638 WDR20 MAGED4 CDC42 C19orf12 IFI16 EEIG1 DDX60L APH1A MIS12 B2M CAPZB MDN1 DCTD DHCR7 MUC21 TOX4 SULT1A3 GUCD1 SHISA5 ACTR6 ZMYM2 IQCB1 BTN3A3 BYSL RPL17 ITGB1BP1 RDH11 FBXL5 TMEM201 SERPINA1 DAGLB NDEL1 STAT5A AKIRIN1 FCSK MRPL36 RAD17 ADAM10 KCNMB1 ADD1 RETREG2 EXT2 FAM193B POM121 VKORC1 FN1 TMEM123 NFRKB STIP1 PDE4B RNF167 BACC1 ITPRID2 PACRGL C1R GSTZ1 CFL1 NIPA2 CLINT1 DUSP6 DPAGT1 DARS1 SAMHD1 KRI1 ARF3 STARD3 CAST DHRS4 USP31 RBM41 CHURC1 GSTP1 RBPJ ATP5F1B RAP1B NUBP2 COG5 MDK STAT1 DMTF1 BSDC1 MGAT4A CCNDBP1 CYLD SPICE1 ASCC3 PARP14 GBGT1 SEC22C LAS1L NONO SDHB CLDND1 SLC1A5 MRPS18B UROD RBM4B MYCT1 PRKAR1A LSR MLH1 UQCRQ OS9 PTPA MICAL1 HNRNPC RBBP6 GUSB GALNT16 GNL1 BCCIP RAB18 TMTC1 POSTN CMTR1 BPNT1 MCCC2 ETFA ZNF706 MTHFD2 RAB11FIP1 PCMT1 PDGFRA EIF3L GNAS PPM1F RPL5 FOXK2 ZFAT HNRNPR GNAI2 FUBP1 INTS14 TRIM22 PIAS3 CERS5 HNRNPA1 BEND7 CTNND1 PML RTN4 POLR2A UXS1 UBE2L3 BEST1 SLC30A5 SLMAP RAD51C TSPAN17 DENND3 AKIP1 ERGIC1 NDUFV1 HDAC1 HLA-DQB2 FLCN YIPF1 LDHA REXO2 TMEM87B TAF1D TET2 STAMBPL1 GSTA4 PPM1K BAZ2B CCP110 AGTRAP HLA-A TIAL1 ORC5 CDC16 MAN1B1 SS18 ATXN1 ISG20 SLC44A1 LETMD1 SNRPG STING1 NDUFS1 SAYSD1 GOSR2 C12orf57 PHF12 TUSC3 PALS1 RANBP1 PRRT1 IL16 RUSC1 EPS8L1 SCARB1 HGD PTAFR NXF1 MLXIP RPS9 MAP2K3 YIPF3 TMEM183A ATP5MC1 TCF7 NOTCH2 ILK CCDC80 ARID1A OSBPL9 BTBD1 SMARCD2 MBNL2 FA2H FASN ATP5MC3 FAT1 IRF1 U2AF1 SEC23B ARPC2 MORF4L1 TMEM258 SLC39A7 RPGR DGUOK PLEKHH2 PACS1 ENO1 SARAF PPIL3 RPL28 ACTR3 CNBP KRT5 APEH RPN2 MVP NKTR BANF1 IFRD2 AP3M1 ATP5PO FDPS NIBAN1 LARP1B RSRC2 KRTCAP2 TXN2 PARVA PRMT2 XIRP1 ZC3H7B RERE ANAPC11 TMED9 ATP5MF-PTCD1 CTSV FBXO9 ABHD17A ASTN2 KANSL2 SLC7A7 MOV10 NPIPA7 MRPS18A GTPBP6 PIAS1 CMPK1 TBC1D22A MCAM NFATC4 DDX10 PDE4DIP IRF9 SOAT1 TCF25 VARS1 UBC GOLGA5 CCDC14 INMT FAH DECR1 COASY GPR132 YDJC ZFAND1 ZSCAN25 CBR4 HYOU1 PMPCA GIT2 NT5C3B CALU LY6K ALDOA RBM5 NOP2 SEC14L1 GTF2A2 CPSF4 NFASC MC1R SLC25A3 SLC22A5 COMMD3 EWSR1 GLRB USP36 FAM120C FAM135A NDUFA10 DPM2 TMEM116 SHMT2 COG4 SLC12A6 SYNE4 NUP214 PPA2 TJP2 SLC25A44 VARS2 MORF4L2 MYO9A POLL CDH5 GRINA MBOAT7 SNRNP200 MYO15B PSMC3 HLA-DMA CD151 MAF1 ANP32E YTHDF1 ATP7A TUT4 STARD7 PPP2R5E SMIM14 GOLGA2 CLEC2D PPFIA3 RPL7A EFHC1 ADAMTSL3 KHDC4 TRMT1 SGCE CHURC1-FNTB HSPD1 ZC3H13 FXR1 SDC3 TMEM39B FAM149B1 USP42 ERBB2 DNAJB2 RPL13 HYDIN ATXN2L RPS13 SPINT1 RGL2 FOS RBPMS KHDRBS1 CBX3 TPM2 RPL8 HNRNPK TOM1 ATG4B LUC7L3 CCM2 COPB2 CIP2A FBXO11 SRSF9 CDK20 SUPT5H HM13 IL4I1 RHOC FNDC5 ABITRAM NCOA7 CEP350 GPR21 UFM1 FRYL HLA-C HDDC2 STK16 RNF19B KDM2A PREPL ADD3 ODC1 SLC2A3 C6orf136 CNOT2 TNFRSF1A NPC2 LIN7C SDHA ZNG1B MPHOSPH8 MRPL52 FAM53C ASCC1 BDP1 PRKAA1 SET CNOT1 SLC7A6 KMT5B RARS1 AIF1L STK24 SLC38A2 ABCA5 RCN1 YPEL2 DENND5A SNRPB DTNB HTRA2 SSR2 SPG11 MSL1 GON4L GPATCH4 KMT2C SETD4 MED17 BCAS2 CD46 TAGLN ZSCAN26 GPBP1 SLC38A10 DST ACADVL ANXA2 PEX2 NAGK TNRC18 RNF135 CREB3L2 SMYD2 USP38 ADAMTS1 ERCC3 RBM12 GALT NFE2L1 BACH2 HUS1B SLC35A2 ZEB2 ZNF461 VEGFA FYRD1 EIF4A1 CXCL12 ABI1 MPZL2 EXOSC9 CRTC3 ODR4 ECHDC2 GALNT10 PHF20L1 PARP2 RREB1 MZT2A CEP57 LAMP2 RNH1 RAD1 ZNF655 WDTC1 DDX21 KIF13B ZBTB10 KDM3A ABHD14B NPM1 ATP5F1A BTBD3 DDAH2 TNXB MROH1 COL14A1 PI4KB NUCLEOLIN PKM EXD3 CDC42SE1 VIM NRM LEPROT AFMID ADAR SNX5 ATF6 PPP1R12A POGK KLK3 CIAO2B GOLM2 RSPO1 CHD9 PPM1B TUBB EIF1AD RAN RPL13A RACK1 ANKHD1 ELF3 LRRC70 UGP2 COBL SLC39A9 LAP3 CHMP2B SOBP ZNF789 ADCY1 CD300LG TAF6 CEP192 APOL3 MAGOHB TINF2 ZFHX4 RANBP2 NUP85 ZBTB11 RPS24 AP3B2 PDP1 FDFT1 SMN1 ISYNA1 SLC37A3 SREK1 TES COL6A1 PARK7 COQ8A PRMT5 XPOT PPCS UBXN1 SCAMP2 GORASP1 TTC14 NUTM2D PNISR RNF114 ARGLU1 TREX2 CLK3 CBY1 CNDP2 TMEM18 STON2 DPF2 MBD5 GPAA1 POLE KIF22 DHX15 GSN PRKRA TUBB3 CDK4 FOXP2 WHR1 SNAPC3 EMD HNRNPD TPM3 CNRIP1 TM7SF3 ASAH1 PSMC5 NDUFA5 KTN1 SMN2 ANKRD42 TPD52L1 PPP4R3A CDH1 TNPO2 ETHE1 PPP1R42 KIF16B G3BP1 EIF3H FMNL3 CLK1 NCKAP5L NT5C2 ZBTB35 FXYD5 BCL7B GLUL BOD1L1 KLF3 HNRNPH1 SIDT2 TATDN1 POLD2 TOM1L1 CCND3 HNRNPDL TRAPPC4 PRKAG2 IFFO2 PCNX1 ATXN7L1 SCAF11 RPL37A BAP1 MTA3 MARCHF7 UBE2Z COX4I1 SUGP2 MCEE TMEM177 GPHRB PLXNB1 RBIS SMARCD3 RBMS1 TAOK3 SPAG9 SLC25A17 EMP1 MARK3 NIPBL AEBP1 RPS4X VPS26C UNG TBCA MOB4 KLF8 NAV1 BBS9 GYG1 TYW1 LRIF1 ZBED11 GBA2 ARVCF GRB2 ADAM9 EEF1D TIMMDC1 SERPING1 IMMT HAT1 SLC20A1 KRT8 TJP1 QKI MGAT1 PUF60 SUGP1 IDH3B MLF1 ADH5 TOB1 GABRP ZNF793 PRMT7 NRN1 COPS7B SEPTIN11 ARHGAP21 CTDNEP1 GTF2IRD2 HNRNPU PEAK1 NFYC EPB41L2 LENG8 TLN1 NOLC1 UBE2K PELO ADAMTS9 DNAJC4 RPS14 SLC39A6 POFUT2 SDR39U1 TMX2 RALGDS SH3BGR LAD1 SORBS1 TUBA1B ERRFI1 LMNA HYCC1 NAPA DHRS1 NTRK2 PSD4 BCAN SCPEP1 COBLL1 MMP19 TMT1A STT3A MYADM CP C4A ST7 RASA4B TRAP1 LRRC14 CCNC RPL41 SOS2 PSMC1 ZNF7 DGCR6L FLNB EFR3B RPS3A ZNF761 YPEL5 NUP62 MAP4 MCCD1 LAMC1 SYNGR1 MTFP1 PPP5C METAP2 LARS1 DDX19A C7orf25 MAPKAP1 OGN MED1 RNF13 EIF4A3 ZNF3 NCSTN KANK1 FNBP1L PAM GRAMD1C GAS2L1 SLC12A2 BRIX1 CFLAR FYN HLTF COX7C UHRF2 USP39 KLHL21 TRAK1 MRPL51 EIF4G3 ZNF33A KIAA1191 ATXN7 NASP HPN MIA2 ANAPC16 RRBP1 TRAPPC3 CIITA CHI3L2 IQGAP2 UBXN4 EDRF1 ZSCAN31 SLC25A16 CMTM4 ERH CUL9 ARPC4 SBDS SELENOH THNSL2 ARHGEF10L FAM13A TKT PDXDC1 DAXX KCNMB3 KARS1 NDUFB11 LRP10 ZNF609 PPP1CA VPS28 SLC33A1 CKLF GPR52 TMCO1 PHKB IFI27 PIEZO1 DRC9 DNAJC5 CREBZF RGS1 PPP6R3 GLYATL2 NPIPA6 ATP1A4 IFT25 RUNX1 HNRNPAB PBXIP1 PIGU TNK2 PCCB ERBB3 ROBO3 GAPDH EIF3E MYO9B ARHGAP1 CELF2 CALM3 SAP30BP EIF3M TRPS1 SNX15 SLC2A11 CELF1 TSLIG3C CEP170 FAS SHLD2 GABARAPL1 GREM1 RANBP9 PPIA KIZ NPIPA1 TINAGL1 AZIN2 TOP1MT WAC XRCC6 RTCB DDOST CCDC50 WDR74 KDM4C BDH1 SULF1 PRKD3 GCH1 ADAM15 RPLP1 MGA DDX56 FPGS RNF111 SMC1A AK8 LAMA4 FUNDC2 UROS NUDT6 PBX1 TMBIM1 NBR1 PDXK AHCTF1 UBQLN1 B4GALT4 ATF4 CHD3 TBCD URGCP SEC23IP SF3B6 GTPBP10 TPRKB PMM2 PLD2 EML2 SELENOP WDR27 EEF1A1 CALD1 SLC3A2 CTSL TIMM8B SNX13 NSUN2 PHLDB2 PCNX2 PRRT2 TCP1 SCGB2A2 CEP95 TPGS2 INTS6L PEA15 ARHGEF1 EVI5L TPT1 VCL PAFAH1B1 MICOS10 SHPRH C11orf58 MAP7 ARPC4-TTLL3 HBS1L XPO6 NPIPA9 PLEC ARL8A VPS51 INPP5J CLCN7 PLA2G6 YTHDF3 RPP21 RPS20 ARL4A PHB1 SEPTIN4 EIF3A ANKZF1 RBL2 CD163L1 RPL15 RNF39 SLC7A8 MAN2B1 NR3C1 AFDN LGALS9 SELENOS PRIM2 TNFAIP2 IFI44L MEF2A PAXBP1 GTF2H4 COX7A2 FIP1L1 ATP9B NOP58 BAIAP2 CD40 RNF121 MAZ MIGA1 USF3 KRT23 PTPN14 CLNS1A RAPGEF3 POLR1C PCDH1 MSRB1 LRBA MARK2 IST1 DCTN2 MTDH HMGN1 KALRN HSP90AB1 ST3GAL1 FHL2 TRIM16 DCTN1 SETDB1 EPHB6 DNM1L ACTB PDCD2 VGLL4 GTF2H2C RBM3 FEM1B HLA-DQB1 ODF2 HELZ2 SRSF7 NAAA M6PR CCT2 SZRD1 TRIP12 KRT15 APLP2 MYNN GNS KANK4 ALDH7A1 HLA-E SLC50A1 VAC14 DDX3X PTK2 SKIL EMP2 KLC4 AP1G2 CYTH2 CDK2 KCTD10 RAB1B CCHCR1 C9 BBS1 TSR3 FBXW5 ELN ECI2 EARS2 RABL6 OSGEP MTMR11 ZMIZ2 SRRM2 SRP19 UTP11 ITGA6 ATG13 CHTF8 METTL26 ZNRF3 MATR3 RUFY3 SETD2 NAA16 INTS11 HSP90B1 ARHGEF7 NAPEPLD PELI1 AKAP8L ZNF532 FGFR2 P4HB INTS13 DDB1 RMND5B SERF2 GRIA4 POLR2H RPS2 MX1 BAX CAPN2 EI24 HSPE1 PABPC1 TCEAL4 EXOC7 PPIL2 PTPRJ MED8 CUTA CHMP4A MYCBP2 GTF2H2 TACC1 MS4A6A GADD45A RBMX MGST1 UBE2V1 NDUFV2 RXRB SEC16B CASP1 SRSF11 SREBF1 REV3L SNRNP70 SPSB3 DNAJC1 UBR4 RAB6A HSPA8 EIF4G2 SH3BGRL MRPL43 DUSP11 GAPVD1 BTF3 TGIF1 PSMD12 HSPH1 RPL26 DCN ABCC5 PDS5B ARRDC1 NUDCD1 CIMAP1B DDX42 SFXN1 CYBC1 ANK3 AARS1 MON1A UBE2V2 NSMCE4A RPS7 KIFC1 SRSF5 SESTD1 LNPEP ATP6V1H WDR19 PAF1 TMEM50A PNRC2 EIF4H CKMT1B VPS52 PLS3 PTP4A2 TMEM51 CYP4A11 CCDC57 SUMF2 KMT2E
Column: 41419_2023_6342_MOESM11_ESM.xlsx-Supplementary_Table_7-Unnamed_6
Caption: Supplementary Table 7

Genes (1948): MIA2 DRC9 DPF2 STRN3 BAZ1A KANK1 PLA2G6 PARVA RSPO1 BTN3A1 ARHGEF7 MUC21 PSMA3 GRAMD1C FOXP2 PTAFR MUC4 ODC1 MRM2 UBXN4 MX1 DMAC2L BCAS2 TRAPPC6A CD300LG STRAP SYNGR1 PSMD9 GUK1 RPL41 PHF12 DCAF13 RNPS1 CFAP206 CLCN7 HAPLN3 EIF3C PARD3 COL14A1 PPARD HPS4 LCOR CHEK2 TINF2 RBL2 ABCC5 S100A13 BEST1 ZNF33A SOD2 TMEM201 GSTZ1 KALRN WHR1 PRRT2 PRMT5 HNRNPK PEX2 NUCLEOLIN MGRN1 PPP1R2 HSP90AA1 KRT5 REXO2 TES DGUOK SZRD1 ATP7A VGLL4 FYN LPP KIAA1191 RAB31 CD163L1 DBI DHX15 CALU AKAP9 MYNN DHX9 PCNX2 RUFY3 HSPH1 TPGS2 HMG20B RAB18 EXD3 CBY1 MAT2B GOLM2 FRMD6 MARCHF6 HLA-B RBM4B NDUFS4 CEP57 POLR2J3 BRD4 HBS1L KLF8 RNF10 RAB2A EXT2 CYP21A2 TMT1A LRP10 PSMA5 PALLD NFKBIA POM121 PTBP1 LAMC1 RGL2 RRAGC ZSCAN31 STUB1 PACS1 SDHB FAH SBDS BCOR EIF3E APOL3 RPS4X HAX1 TAF1D MFF RPL17 BAZ2B RUSF1 NSUN2 CARS2 RPS15A LCMT1 JAK1 URM1 CTNNB1 LTBP4 OS9 FGFR2 KLHL21 COPS3 DENND5A SMC4 BCR SDCCAG8 MMP2 NRG1 VWF DNAJC1 GNS RPS24 MCRS1 CEP95 PPM1B PDGFRA GSN ITGA6 RAB1A SOAT1 PLEKHF1 VPS26C KANSL3 DLG5 FKBP1A MED24 VMP1 NCKAP5L ASAH1 INMT ANAPC16 ZNF7 CPSF1 RAD17 CHD2 SMIM14 ASCC3 ACTG1 ATG13 SUMO1 FUNDC2 GRINA SARDH IRAK1 FCSK CD44 SDHD IL16 DDX42 FOS TENT2 PPIE HFE DENND3 PSMB7 ADD1 FLCN GLUL ARHGEF10L ARID1A DDAH1 SOS2 ITPRID2 PACRGL DHPS DECR1 FAM120C PI4KB TANC1 EIF3H CBR4 FAT1 BPNT1 IRF9 ANAPC2 FTH1 CIMAP1B ZBTB48 CHD1 ANKRD18A LAD1 COL6A3 TMEM168 HLA-DRA TRPS1 GOLM1 JMJD1C PCNX1 CCNL2 WAC CEP192 TNFAIP2 DROSHA UBR4 TLN1 PARP2 ARPC2 AP3B2 ADAMTS1 NPM1 LRRC37A2 SPTLC3 BAIAP2 LYPLA1 HLA-DMA RDH11 MYCBP2 SLC7A8 NADSYN1 MOB4 SYTL2 MAP4 TBC1D8B PSMB3 EI24 PEA15 MRPL47 FAM135A TRA2A SYNCRIP TKT POFUT2 HDAC1 RPL17-C18orf32 TMEM177 NTRK2 CREB3L2 MON1A HLCS TMCO1 ARRDC1 LITAF CTAGE4 RANBP1 ASCC1 EPRS1 USF3 EIF4G3 UROS NSMCE2 TCP11L2 TMBIM1 CFL1 SLC30A5 GNAI2 SBF1 LMNA ZNRF3 SLC38A2 NIT2 SRP19 RPL8 GPHRA PFN1 METTL23 KIAA1671 TUBB2A SUGP1 AIF1L EBNA1BP2 NAAA BRD2 HNRNPAB RPS3 PIEZO1 GTPBP6 PPP2R5E LAP3 PPM1M MAP2K3 TMED10 RNF39 SNX5 RPL28 INTS13 GDI2 USP39 NIPSNAP2 AKT2 KIF2A ANP32E ZNF793 PPIG BACH2 ATXN7 PRIM2 RNF19B SESTD1 HPN WDR19 TNS1 GTF2A2 SELENOH SEMA6B PCDH1 SLC39A6 OSBPL9 PARK7 TRIM22 RAD1 RBFOX2 NFASC GSTA4 PPP2R1A ELK1 GPR52 GTF2H2 ST3GAL1 ADCY1 SYNE2 SULT1A3 RCN1 PPM1K RALGAPA1 KRT8 NFRKB NDEL1 PDCD6 TMEM218 RPL13A PPP2R2A PHF20L1 EIF4A1 GGT5 RPS2 SLMAP FNBP4 B2M DOCK5 FAM13A LRBA IFI27 PTK2 HSP90AB1 KIAA1328 C12orf57 TCP1 PRKAG2 COQ8A LTAP1 SRSF4 TCF7 RGL3 MCCD1 C9 PRDX1 DDX24 DST SCGB2A2 CHURC1 TIMM23 TFRC ISYNA1 FAM107B SELENOP FBXO7 TMEM120A CLINT1 ERGIC1 TMEM183A IP6K2 MRPL33 TAGLN TTC14 SPARC ASRGL1 ZWILCH CRK AKT1 PTPMT1 PPP4R3B GTPBP10 ATF3 PFDN1 SHPRH CCT5 TM7SF3 ELF3 SORBS1 AKIRIN1 XPO1 KDM2A ATP5MF-PTCD1 NONO MCEE NFYC LRRC37A MRPL36 MAPK9 REPS1 ZMYM2 EPS8L1 GTF2H4 SLAMF1 ARFGEF1 DSP ST7 TLR4 WDR45 KIF23 TMED9 BDP1 FKBP8 RPS14 IFT43 BUB3 HEBP1 BTAF1 TNRC18 PAPOLA EDRF1 GNAS KLF6 RNF114 DNHD1 PSMA2 KRT15 RPS17 ADAM10 DHCR7 PDE4DIP HNRNPD ARHGEF28 ENAH RREB1 CIAO2B MRPL1 WDR27 CCNC PRRC2C TBC1D22A PRP4K NRN1 MCM3AP ARGLU1 STRADA TSR3 IDS NOTCH2 DDX10 MRPS25 KAT8 SMYD2 PIK3R1 EIF4A3 CCDC14 GPATCH4 VIM RBPMS STARD7 MAZ KHDRBS1 RPL10A DCTN2 CDC16 NUMA1 RMND5B DRG1 DCTN1 PDCD4 INTS14 TUBA1B TOP1 CCDC50 LY6K HLA-E TIMM23B KDM1A PAXBP1 CAPN2 DDX19A HK1 BBS9 MCAM MYO9A BLOC1S6 SLC7A7 MAN1B1 ZMIZ2 KDM3A PHYKPL WSB1 HAUS4 MTFP1 KIZ NDUFV3 GRN ZSCAN25 LNPEP SPSB3 RPAIN ITGB1BP1 TYMP TFE3 GPRC5C CDH1 CALCOCO2 VPS54 ABHD17A TCEAL9 LETMD1 CD40 ZW10 COL6A1 MVB12A PPP1R12A MRTFB E2F6 RBM5 DAGLB POLL CRTC3 TUSC3 ZCCHC8 MZT2A LARS1 MDM2 CKLF KLC4 TBCA SNRNP70 ATP5MC1 SMARCD2 P4HA1 SUB1 GADD45A MRPS18B MLF1 SHISA5 PUF60 VEGFA MAPKAP1 NFE2L1 NDUFV2 MRPL52 BARD1 TTC3 CTSV PSMA4 SIN3B SELENOF FAM193B BCL7B PALS1 ZC3H7B NCOA1 NPEPPS YDJC SLC25A19 TMEM208 MFSD1 CELF1 RAB6A DPP8 SMC1A RBM12 FMNL3 SPAG9 ERBB2 ACSL3 CCDC80 PPA2 QKI HTRA2 GANAB TRMT112 AMZ2 ADAR KAT6A IMPDH2 HELZ2 FAM149B1 FAM53C TOMM6 ARFIP2 ACTR3 MLXIP MGA SET MKNK1 ZFHX4 EIF3CL TPRKB SLC50A1 PRRT1 NDUFS3 SARAF ANXA6 ELF1 SLC22A5 PPCS SRSF11 BHLHE40 ENSA CLK4 IRX1 TMEM205 MCCC2 COPA EBF2 NOSTRIN STXBP2 RAB5IF PPHLN1 STT3A LEPROT NUBP2 YWHAH TMEM50A GORASP1 PSME2 NOLC1 GAPVD1 BRPF3 BTBD1 NDUFS2 NUDCD1 TJP1 PDCD10 TBCD KHDC4 BIRC3 MACROD1 ARHGAP21 UBE3D COX7C PDCD2 CD46 RASA4B ANAPC4 SPHK2 PEAK1 UFM1 FLOT2 BCCIP DDB1 ACTR6 MLH1 ASXL1 STK40 ALG3 SMAD4 PRMT7 RPL31 PNISR CHURC1-FNTB MDH2 THYN1 MPDU1 MED8 SPINT1 WDTC1 KANSL2 GON4L MDK DCTN6 CUL9 PAFAH1B1 NDUFB4 CCDC125 SEC23B HMGN1 COG2 RALY PHB1 BTF3 KCNMB1 XRCC6 ADAM9 XBP1 MTX1 TJP2 SETD2 SART3 RSRC2 ADAM33 CLDND1 CCND3 H2AZ2 TCTN1 ZNG1B GTF2B NOB1 EVI5L FRYL ELF2 GUCD1 DCAF7 DBF4B LARP7 ZP3 TBCB P4HB PABPC1 HLA-DPA1 TMEM39B YIF1A TOP1MT ZXDC MTHFD2 TUBA1A LARP1 ADD3 EPS8L2 MUC1 LAMA4 PSMC1 MACROH2A1 ABCA5 PFKL VPS28 NAPA SLC11A2 IDH3B C2orf68 MIS12 MORF4L1 CYTH2 EFHC1 FAM221A CNBP CAST CHD7 RPS26 BACC1 DDX20 MICOS10 HERPUD2 GAPDH MARK2 TOX4 KMT2C CLK3 NCSTN PMPCA MYCT1 CDK2 ALCAM ANKRD11 TRAK1 COL18A1 SPIDR UBE2Z PARP14 TAF6 NAA16 LRTOMT DDX55 LY6G5B ATXN2L RPLP0 EXOSC9 SLC25A44 JMJD8 CERS5 BTBD3 RBBP7 NT5C2 DBNL KTN1 MED1 MKKS DDX56 COBL PLTP STIP1 DAZAP2 ALKBH2 EIF4G1 GCH1 COMMD3 PTGES2 ZNG1F BBS2 ANKHD1 NR1H3 SCAMP2 STON2 SF3B1 LGALS9 RBIS TNFRSF14 SUGP2 BEND7 EGFLAM KDM4C TMEM54 STAT6 ATP6V1H MCL1 GPAA1 UBA5 ARVCF MYO6 PPP5C SPG21 INTS11 RPGR DUSP7 FPGS CCDC57 PIAS1 U2AF1 MMP19 ZNF638 MRPS18A DIAPH1 YTHDF3 DHRS4 PSME3IP1 PAF1 ACP6 CCT4 ATF6 YWHAE SGCE PPP6R3 ALDH7A1 HNRNPH3 CHMP2B RABGAP1L MAF1 DDX21 ATP6V1G2 SNRPG CDC27 NBR1 ISG20 NEU1 NRM HLA-DQB2 KCTD10 RERE OPTN CCHCR1 PDXK PDHB CIRBP COPB2 COASY TOM1L1 BRWD1 ODF2 RNH1 PTPRJ DPM2 GOSR2 RBM23 HDLBP PTPN14 HSPA1L C11orf58 ZNF266 CHMP3 CTNNA1 CLN3 ANAPC11 SSR2 MLPH RANBP9 RHBDD2 MYL6 DKC1 KLK3 ATP6V1E1 CIZ1 ZNF207 SCFD1 SNRNP200 MSL1 SRSF2 RTN3 PBXIP1 NAV1 RNF13 GRB2 RAD50 ATP6AP1 MROH1 DPH3 GGA2 KRTCAP2 ANAPC5 EXOC7 NSMCE4A ARID2 SMARCD3 NRBP2 RACK1 SF3B6 UBQLN1 GOLGA5 SRRM1 TPM1 FBXW5 CCM2 SLBP SLC38A10 SGPL1 MAT2A MTA3 GPBP1 ZBTB11 POLR1C CYLD ZFP62 ACADVL RPLP1 KRT23 AFDN ZBTB10 DDX5 ATP5MC3 HLA-F TYW1 HSPA8 BDH1 SCAF11 BLTP2 DDX39B RNF121 ST6GALNAC6 EIF3B PPT1 CSRP1 SUPT16H MAGOHB STEAP2 AP3M1 PRMT2 BSDC1 RBM41 MAP7 TPD52L1 PHLDB2 RPL26 NFATC4 DGKA YIPF3 PDLIM5 MGAT1 MORF4L2 FBXL5 APEX1 ZC3H13 STAT3 LUC7L PIGT TRIM27 IFI16 AKAP8L PSMB6 RAN BOD1L1 RALGDS ARL8A TGIF1 EWSR1 ZFAND1 GLYATL2 VCL BTN3A2 CHTF8 PPM1F RNF135 HGD FEM1B PSKH1 KARS1 BOP1 FARSB RBBP6 PSMD12 TRIM14 UQCRQ SIDT2 CANX MYO15B SEPTIN4 LENG8 TMEM258 SLC20A1 ZGPAT DMAC2 PDP1 CCDC167 SLC25A16 PPP1R11 CYC1 DAXX ZCCHC14 MAGED2 ZFAND6 DUS1L GIT2 VEZT HLA-DQB1 TMLHE G3BP1 IFRD2 ANKRD42 DNAJC13 ZNF407 NR3C1 SEC14L1 NUP62 RPL12 SGK1 VKORC1 PSME4 ARPC4 ECHDC2 BRMS1 TMEM45A CP SLC44A1 NELFCD CENPT SLC2A11 KANK4 NAIP DDOST SETD5 NELFE ARHGAP1 EML2 NPIPA1 MRPL43 ENO1 SLC25A3 SERPINA3 VDAC3 SDR39U1 ABHD14B NMRK2 M6PR CDH5 DUSP11 SLC12A6 FDFT1 FBXO9 EPB41L2 DAP SFXN1 DCAF8 ORC5 CIITA STMN1 FUBP1 PRKD3 CLK1 NPLOC4 METTL3 EFNA1 COG4 LARP4B RGS1 CTNND1 SCPEP1 PPIL4 URGCP ARL6IP4 TCF4 AFMID MRPL32 RBM39 POGK CAP1 MARK1 THADA CALD1 RAF1 NPIPA7 RTN4 WDR82 FMR1 IFFO2 SULF1 ZNF706 TXNRD1 CNOT1 NKTR MED17 AHNAK HYOU1 UQCRC2 NUP85 DYNC1LI2 FBXW7 APLP2 SORBS2 CHD3 HM13 MAGED4 CBX3 SYNE4 HLA-DPB1 CHMP5 PDE4B NOP2 POSTN TUBB3 BIRC2 PREPL SH3BP5L DGCR6L ANKZF1 FLII XIRP1 CORIN STAMBPL1 SRSF7 NAA60 CLNS1A SMN2 CXCL12 CDK13 SEC16B ADAMTS9 ZFP28 PNRC2 SLC3A2 GPI CD74 ATP5F1B YPEL5 PTGR1 ATP6V0E1 ZFP36L1 ZNF263 CPOX MTDH METTL26 TNXB FNBP1L VPS51 SEPTIN9 PMM2 NT5C3B RUNX1 ST7L PALM2AKAP2 NUTM2D ISOC1 CHD9 NDUFA10 DONSON LTBP3 CPSF4 PABPC1L CTSB NUP214 AP2A2 SOBP MEF2A BBLN SNX13 ARHGAP5 NDUFV1 LAMP2 RXRB AGAP3 FIP1L1 EIF4A2 KIF16B C4A FDPS GALT RPL5 HS1BP3 SLCO2A1 MYADM PFN2 ZNG1A KCND1 ZDHHC11 CDK20 SMN1 RPL7A UBC MDN1 KIF13B DCAF11 CCDC9B MICAL1 CPSF7 OPN3 NPTN FLNB ENOSF1 WARS1 KRT7 SHOC2 IDH2 TRAPPC4 POLR2A ZNF714 HDAC2 PCCB TBC1D7 ASS1 AKIP1 SHLD2 UAP1L1 SREBF1 YTHDF1 RAB1B TMEM123 CHMP4A ARHGEF1 LSR RPL4 SPG11 PPP4R3A TIAL1 GPR21 WTAP ZNF761 MORC4 ZNF217 TPM3 HSP90B1 CS CLDN7 CCT8 RPL37 PTGR2 ELN RTCB ZSWIM8 CSNK1E MSRB1 FNDC5 SEC16A SIPA1L2 GAS2L1 SRSF5 LMBR1L EIF3A CDK5RAP3 PCNP BCLAF1 XPO6 FBXL17 PTER GPS1 SCAF4 EIF3M UQCRC1 GTF2IRD2 MGAT4A ARIH2 CAMK1 YBX3 UBXN1 PCBP2 REEP5 ABCC3 SLC39A9 ACTG2 KIF22 GPHRB ACTB NIBAN1 BTN3A3 KLF3 ANAPC15 MPHOSPH8 SELENOS ILK PPIL2 ZNF655 APP ZEB2 SKIL ANK3 RPS27A EMP2 GPR132 RCAN3 COG5 BRIX1 SDC3 VPS52 NOL12 COPS7B ALDOA MIGA1 RBMX CALCOCO1 CFAP410 TRIP12 SHMT1 ZC3H14 NBPF20 DCTD RMP64 DDAH2 IL4I1 ATG4B MGST1 RPS3A NIPBL PAK1 NAP1L1 ZNF461 ZKSCAN2 FHIP1A CALM2 NBPF8 TOMM7 ZNF3 GUSB ZNF83 SEC31A C2CD2L LAMC2 AGTRAP GBGT1 GRIA4 KDELR1 HNRNPA1 TMEM179B SLC37A4 SCAMP1 SETDB1 INPP5J ZNF580 CHI3L2 MS4A6A DICER1 SAYSD1 TTC8 TMEM18 EDC4 C4B SH3BGR APH1A PLEKHH2 SNRPB RAP1B UBAP2 PTK2B CFLAR NAGK CEP350 PKP4 RPS9 ERCC3 CCT2 VARS2 PCF11 TPM4 USP36 TAOK3 ARL4A SPICE1 NCBP3 HNRNPR PGD PSMA6 USP31 INTS6L C7orf25 MBD5 ZFAND5 SLC6A6 GATAD2A TMEM230 AK8 ROBO3 SEC22C DCN TRAPPC3 C1R EIF4E FKBP5 EEF1D RARS1 ST8SIA4 EIF3L SAP30BP GPBP1L1 MAP3K11 SDC2 ETFA SEPTIN11 CCPG1 KIAA0040 PPP1R42 UXS1 EIF1AD TMEM126B TATDN1 ANXA5 UAP1 EIF4H DUSP16 FBXO6 RAD51C USP34 UBE2L3 SERF2 MRPL51 SEC11A RBMS1 MYL12A BOC PNN DPAGT1 TUBB RPN2 EARS2 TIMMDC1 CALM1 SNU13 ATP5F1A RASEF XRRA1 SRSF9 SS18 SNAPC3 TPT1 ATP6V0A2 PLS3 ADH5 PRKAR1A PKM YY1AP1 GYG1 CDC42SE1 RBM25 TYK2 MARK3 CCNDBP1 UBA3 TSC22D4 PPP1CA HERPUD1 ITGA7 KCNMA1 HLA-C LRIF1 RPL15 NOP58 ACTN1 EEIG1 NHERF1 WDR33 CELF2 TCF25 ARF3 ORMDL1 RACGAP1 EMP1 UNG TRMT1 UTP11 LUC7L3 SLC35A2 TMEM41B BANF1 CEP170 CRELD2 BCL2L13 SERP1 THNSL2 UBE2V1 CCZ1B PELO NDUFAF7 TSPAN17 ATP1A4 CLEC2D SF1 PML SRRM2 ODR4 DYNLL1 STAT1 MBOAT7 PPFIA3 FBXO11 PELI1 SREK1 BCAN B4GALT4 IRF1 ADAMTS4 MRPL3 MARCHF8 RPL37A RETREG2 ANXA2 SH3BP5 RPL24 RANBP2 CMPK1 CASP1 REV3L PRKAA1 DDX60L SNX21 DHRS1 GRIK3 HLTF DCXR IL4R SOX13 CIP2A CCNL1 PPIL3 TMEM116 PTPN2 FA2H PSMC5 UBE2V2 CDC42 UBE2K MATR3 CDV3 DNAJA4 GPS2 GTF2H2C APOBEC3F AP1G2 YIPF1 NCOA7 PDS5B STK24 PBX1 RBM6 TSLIG3C ATP11B PTPA ATG16L2 SLC25A17 BABAM2 NSMCE1 NDUFA5 HNRNPL PIAS3 CMTR1 HNRNPA2B1 NUDT6 POLE HES2 EXOC1 TNFRSF1A PIGU FAS SPATS2L NAPEPLD GPATCH2 OXSM BABAM1 MOV10 HNRNPC KMT5B RPF2 BLTP1 LRRC14 C1orf174 SND1 ZBED11 MC1R IST1 TNRC6A IMMT ITPK1 SETD4 ADAM15 XPOT BCKDHB ZPR1 TOM1 RPL13 CTSL NRN1L TRIM5 COX7A2 MKLN1 SLC12A4 ZNF609 BCKDK C19orf12 DNAJB2 NDUFB5 TCEAL4 TSC22D1 EPHB6 UROD SLC35B1 CLEC7A GABARAPL1 MAGED4B HDDC2 SMARCD1 CREM NDUFS1 LMNB1 TRAP1 GSTP1 HECTD4 COQ8B FASN SMTN DUSP4 MPZL2 AHCTF1 GMPR2 SAMHD1 KRI1 KDM2B TSR1 APEH HNRNPH1 IARS1 HNRNPDL MRPS21 CASP4 USF1 IFT25 ZBTB35 ASTN2 TULP3 DNAJC4 MAN2B1 DTNB ZNF532 C6orf136 TMTC1 TNPO2 PCMT1 ATF7IP CEACAM19 EMD PPIA IRF2BP2 HYDIN RAB11FIP1 ERICH1 ATP9B RHOC HSPE1 DHRS7 KIAA1755 SNX15 PLEC RUSC2 GALNT10 THBS1 POLD2 SCARB1 CYP4A11 MVP MFGE8 DHDH FANCA TMEM106C FN1 CYBC1 PFDN5 CALM3 STARD3 SSU72 GOLT1B GABRP CREBZF CMTM4 RPL30 NCOA4 CPNE1 ZNF483 RNF111 ZFAT NXF1 COX4I1 PSMA1 FNBP1 TPM2 LARP1B PLD2 TRAPPC6B SLC2A3 GCNT2 PHKB SMDT1 LIN7C AGTPBP1 SH3YL1 ATP2C1 PLA2G15 NAE1 TXN2 AGO2 CKMT1B SPDYA ZNF789 ATP6AP2 SMAD5 SDHA CNRIP1 ADAMTSL1 PICALM NCOR1 RRBP1 GBA2 BAP1 COPS4 GLRB RAPGEF3 RBM3 ERH SUPT7L WASHC2C SLC37A3 ACTR1A LDHA GREM1 CAPZB CYFIP1 OSGEP PLAGL1 ERBB3 METAP2 NAA50 RUSC1 VAC14 SEC23IP TMEM87B VARS1 DARS1 USP38 HNRNPUL1 SH3BGRL FMO2 NIPA2 ADCY3 RABL6 N4BP2L2 YPEL2 AARS1 EIF4G2 REPIN1 DDX3X PAM POLR2H MARCHF7 ATP5PO RBM4 UGP2 ABI1 EIF1 ADAMTSL3 IFI44L SHMT2 TUT4 MTMR11 TNK2 DUSP6 GOLGA2 SRSF3 STK16 GCOM1 SRGAP2 SLC7A6 PSMC3 STAT5A ARPC4-TTLL3 BKGD TMEM51 TJAP1 EMC4 SERPINA1 SLC39A7 SUPT5H BRCA2 RNF167 RPL10 OGN HAT1 ERRFI1 WDR74 WDR20 LAMB1 CCDC90B PLXNB1 ABITRAM CD151 CD63 TOB1 NPC2 SERPING1 LMBRD1 CASC3 OSBPL1A ATXN1 HLA-A CCT7 ZFYVE16 UBE2D3 FXR1 LRRC70 SUMF2 CFH BYSL ATXN7L1 TRIM16 KMT2E TINAGL1 KCNMB3 CD6 USP42 CTDNEP1 RPP21 LAS1L ARRB2 PRKRA TIMM10B TNFSF10 GNL1 TIMM8B EFR3B MBNL2 PPIP5K1 GSTK1 CCNB1IP1 TACC1 TET2 CDK4 KIFC1 FAU EIF4E2 PLA2R1 DNAJB6 ERBIN UBE2I NASP RAB12 HUS1B NDUFB11 TMX2 ECI2 DNAJC5 TM9SF1 CCP110 BBS1 FYRD1 NDRG1 PTP4A2 RGPD6 WNK1 FXYD5 PDXDC1 VAMP7 PSD4 NECAP2 DNM1L RPS20 DPH2 CNDP2 HSPD1 TMPRSS3 RHOQ CFAP20 COBLL1 CNOT2 BAX ZNF608 ETHE1 RPS7 RBM14 DDX17 SLC1A5 GALNT16 PGAP2 CHP1 SLC12A2 CUTA FOXK2 AEBP1 DMTF1 MYO9B FHL2 CTDSP2 RPS13 UBE2E1 GATB UHRF2 NF1 HNRNPU ATF6B STING1 RSRP1 CNOT3 MATN1 IQGAP2 EEF1A1 AFTPH LASP1 IQCB1 TREX2 ATF4 HYCC1 LSM14B EEF1B2 CLN6
Column: 41419_2023_6342_MOESM11_ESM.xlsx-Supplementary_Table_7-Unnamed_7
Caption: Supplementary Table 7

Paper: PMC10719380 (part 2 of 4)
